Paper: PMC9245617
Source: Rummagene, which extracts columns of genes from supplementary tables. Genes are given as human symbols even where the study used another organism, and not in the table's order.

Column: pnas.2200551119.sd02.xlsx-2_a_SNPNexus__Annotation-Overlapped_Gene
Genes (282): ABCA13, ABHD2, ABO, ACTL8, ADAM2, AGAP1, AJAP1, AK2, ALDH1A2, AMPH, ANAPC16, ANKMY2, ANO4, ARAP1, ARHGAP17, ARHGAP29, ARL10, ARL5C, ARMC8, ARMH4, ASIC2, ATOSA, ATP13A3, ATP8B4, ATXN1, B4GALNT3, BACH2, BAIAP2, BANK1, BBS9, C10orf90, C12orf75, C1orf105, C20orf203, C4orf50, C8B, C9orf43, CA10, CACNA2D1, CACNA2D2, CASZ1, CCDC38, CD5, CD96, CDH12, CDH13, CDH8, CDYL, CEP68, CERS6, CFAP161, CFAP54, CHL1, CHRM3, CLDN6, CLEC12A, CLEC16A, CNN2, CNTN6, CNTNAP2, COL22A1, COL23A1, CPPED1, CPSF2, CRISP2, CSMD1, CSMD2, CSNK2A1, CTNNA3, CUBN, CUEDC1, DAB1, DARS1, DDAH1, DDX59, DENND2B, DLGAP2, DMD, DNAAF1, DPP10, EBF3, ELMO1, ELP1, EXT2, EYS, FADS2, FAM194C, FARP1, FBLIM1, FBN2, FBXL17, FBXO45, FHIT, FHOD3, FLNB, FNDC3B, FOXP4, FTO, GALR3, GCNT1, GPR176, GRIA4, GRID1, GRIK2, GRIK4, GRIP1, GRIP2, HEATR3, HEG1, HLA-DQB1, HNF4A, HSD17B3, IFRD1, IL17RA, INPP5J, IQSEC1, JPH2, JPH3, KCND3, KCNE4, KCNIP1, KLHL1, KLHL25, KPTN, LAMA2, LHFPL3, LIPM, LPCAT1, MACROD2, MAMSTR, MAP4K4, MAPK10, MCM6, MCTP2, MEAK7, MED13L, METTL16, MGAT5, MITF, MKRN3, MLPH, MMRN1, MRPL3, MSH2, MSH3, MSRB3, MTA3, MUC12, MYO3B, MYT1L, NDUFA9, NEIL2, NEK7, NGEF, NMNAT3, NRDE2, NRG1, NRROS, NRXN3, NTF3, NTRK2, NXN, NXPH2, OLFM3, OXR1, OXSR1, PAG1, PARK7, PARVB, PCP4, PDE1A, PDE3B, PDZD2, PFDN4, PIK3CD, PIK3R2, PINX1, PITPNC1, PKD1L3, PLD5, PLEKHA5, PLIN3, POP4, POPDC1, PPM1H, PPP2R5C, PRKAG2, PRKCE, PRKCH, PRMT8, PTPRD, PTPRM, PTPRN2, R3HDM1, RAB38, RAB3C, RAB3GAP1, RAPGEF4, RAPGEF5, RARB, RASGEF1B, RASSF3, RBFOX1, RBM20, RBM47, RBM6, RCAN2, REC114, RIC8B, RIT2, RMI2, RORB, RTN4IP1, SCCPDH, SCNN1B, SGCZ, SGK3, SHROOM3, SIGLECL1, SIPA1L3, SLA2, SLC17A8, SLC24A4, SLC2A9, SLC35A3, SLC39A11, SLC9A8, SLC9A9, SLC9C1, SMARCA2, SORBS1, SORL1, SPRING1, SPSB1, ST13, ST6GALNAC5, STK3, STON1, STX8, STXBP4, SUCO, SURF4, SV2C, SYNPR, SYT17, TADA2A, TBC1D14, TBC1D5, TBCCD1, TECRL, TGFBR3, TIMP2, TJP3, TLL2, TMEM132D, TMEM179, TMTC2, TNFRSF10B, TNS4, TP63, TRAK1, TRERF1, TSHR, TSPAN9, TTC39A, TTC6, TUBA3C, TWSG1, UBE4B, UGT2B7, USH2A, VANGL1, VDR, WWOX, YTHDC2, ZBTB20, ZDHHC14, ZNF385D, ZNF521, ZNF536, ZNF701, ZRANB3

Column: pnas.2200551119.sd02.xlsx-2_b_replicated_MAVs-MAV_rs_or_MAV-containing_Gene_Gene
Genes (9): BANK1, CDH13, FHIT, FNDC3B, MAP4K4, MCM6, PTPRD, R3HDM1, RAB3GAP1

Column: pnas.2200551119.sd05.xlsx-5_b_eQTL_gene_by_enrichedTissue-gene
Genes (422): ABCA7, ABCC4, ABHD2, ABITRAM, ABO, ACBD4, ACHE, ADA2, ADCY3, AEBP2, AGER, AGL, AKAP13, AKAP5, AKIP1, ALDH1L2, AMPH, AMT, AMZ2, ANKRD10, ANKRD46, AP1G1, APEH, APLNR, ARL2, ARL6IP1, ARL6IP6, ARMH4, ATF6B, ATG2A, ATP5PO, ATRAID, ATXN3, B4GALNT3, BABAM2, BAG6, BAIAP2, BLK, BLTP3B, BLVRA, BMP7, BOC, C12orf75, C14orf39, C1orf105, C9orf43, CACFD1, CALM1, CASQ2, CCNT2, CD164, CDHR4, CDKAL1, CDKN2C, CECR2, CENPQ, CEP295NL, CEP68, CHKB, CHL1, CHST1, CIMAP1B, CISD1, CLCNKA, CLEC16A, CLEC18A, CLEC18C, CLIC1, CLTB, CNN2, CNTNAP3B, COA1, COL22A1, COL23A1, COLGALT1, CORO1C, COTL1, COX11, COX7A2L, CTNNAL1, CTSB, CYP21A2, DARS1, DBF4B, DBNL, DCAKD, DCUN1D4, DDX20, DENND2B, DHODH, DLGAP4, DMRTB1, DNAJB12, DNMT3B, DOCK3, DUSP14, DYRK4, EDN3, EFR3B, EID3, EIF2AK4, EIF3L, EIF6, ELP1, ELP4, EXOSC6, FAM167A, FAM174B, FAM177A1, FARP1, FBLIM1, FBN2, FBXL3, FBXO10, FCRL1, FCRL3, FDFT1, FITM2, FLNB, FNDC3B, FNDC4, FOXN2, FRRS1L, FSHR, FUT2, GABBR1, GALNT8, GATB, GCAT, GCKR, GCNT1, GDE1, GDF5, GFM2, GIGYF1, GMPPB, GP5, GPANK1, GPN1, GPR17, GPX1, GRIN3B, GRPEL1, GTF2A1L, GUF1, H1-0, HAAO, HDDC2, HDHD2, HDHD5, HEATR3, HEG1, HES6, HIGD2A, HLA-A, HLA-DOB, HLA-DQA1, HLA-DQA2, HLA-DQB1, HLA-DQB2, HLA-DRA, HLA-DRB1, HLA-DRB5, HLA-F, HLA-G, HMGCR, HYAL2, HYAL3, IFNGR2, IFRD1, IFT172, IGLON5, IL12RB1, IL17RA, IL18R1, IL1R2, IL33R, IL7, INKA1, IPMK, IQSEC1, ITSN1, IZUMO1, KATNAL2, KDM8, KLHDC8B, KPNA5, KRTAP8-1, LEMD3, LHCGR, LINGO2, LIPC, LMF2, LMTK1, LRRC32, LRRC55, LSM8, LSMEM1, LY6G5B, LY6G5C, LY6G6F, LZTR1, MAB21L2, MAMSTR, MAP3K19, MAPK9, MARVELD3, MAST3, MAST4, MBNL1, MCM6, MEAF6, MED22, MESD, MICB, MIPOL1, MITF, MLPH, MMRN1, MMUT, MPV17L2, MSH2, MSH4, MSH6, MSRA, MST1, MST1R, MTMR9, MYL9, NAGK, NCAPH2, NDUFA9, NDUFB1, NEIL2, NEK7, NFAT5, NFYB, NICN1, NMNAT3, NOB1, NOP16, NRBP1, NRIP3, NTN5, NXN, OBP2B, OR2H2, OSER1, OXER1, OXR1, PAG1, PARK7, PARVB, PCNX4, PCP2, PDE4C, PER2, PHF21B, PHLPP2, PIGC, PIGP, PIK3IP1, PKD1L3, PLCD3, PLD3, PLEKHG3, PLEKHM2, PLSCR1, PMFBP1, POLE3, POLR1H, POLR2D, PPM1A, PPM1H, PPP1R11, PPP1R21, PPP1R36, PPP2R3C, PRORP, PRRT1, PRSS48, PSMA6, PTPRD, PXK, QRICH1, QRSL1, RAB38, RAB3C, RABL2A, RAPGEF5, RASIP1, RBM20, RBM38, RBM6, RBP1, RBP7, RFK, RGS3, RIMS1, RMI2, RNF114, RNF123, RNF39, RP1L1, RPP14, RPP21, RPS15A, RPS28, RXYLT1, SAC3D1, SACK1E, SCCPDH, SCEL, SCUBE2, SDC3, SDHAF2, SFI1, SFMBT2, SH3BGRL2, SH3BP1, SH3D19, SIGLECL1, SIX6, SKIC2, SLC24A4, SLC25A21, SLC25A29, SLC25A34, SLC25A46, SLC27A6, SLC2A9, SLC35A3, SLC38A3, SLC44A5, SLC4A1AP, SLC5A11, SLC9A2, SLC9A8, SMARCA2, SMG1, SNX15, SNX17, SOX7, SPATA2, SPATA31H1, SRRT, SSRP1, ST3GAL1, STK17A, STK24, STK3, STK33, STON1, STON1-GTF2A1L, STX8, STXBP2, STXBP4, SUCO, SURF1, SURF6, SYCE3, SYNRG, TADA2A, TAP2, TAT, TBC1D14, TBC1D3L, TCTA, THOC3, TIMP2, TLL2, TLNRD1, TMEM106B, TMEM121B, TMEM163, TMEM232, TMEM245, TMEM259, TMEM263, TMEM50B, TMEM9B, TNFRSF10B, TNFRSF10C, TPD52L1, TPK1, TPSAB1, TPSB2, TPSD1, TRERF1, TRIM26, TRIM31, TRIM40, TRIM66, TSPAN9, TTC12, TTC3, TTC6, TXNRD1, TYMP, UBA7, UBE2D4, UBXN4, UQCC1, UQCC6, URGCP, VARS2, VPS26C, VSIG10L, WARS1, WARS2, WASHC4, WHR1, WIF1, XPC, YTHDC2, ZBTB1, ZBTB12, ZFP57, ZNF23, ZNF626, ZNF83, ZRANB3

Column: pnas.2200551119.sd05.xlsx-5_c_rs11751024_Reactome-Submitted_entities_found
Genes (8): AGER, ATF6B, CYP21A2, EHMT2, LY6G6F, SKIC2, TAP2, TNXB

Column: pnas.2200551119.sd03.xlsx-3_eQTL-gene
Genes (448): ABCA7, ABCC4, ABHD2, ABITRAM, ABO, ACBD4, ACHE, ADA2, ADCY3, AEBP2, AGER, AGL, AKAP13, AKAP5, AKIP1, ALDH1L2, AMPH, AMT, AMZ2, ANKK1, ANKRD10, ANKRD46, ANKRD7, AP1G1, APEH, APLNR, ARHGAP17, ARHGAP45, ARL2, ARL6IP1, ARL6IP6, ARMH4, ATF6B, ATG2A, ATP5PO, ATRAID, ATXN3, B4GALNT3, BABAM2, BAG6, BAIAP2, BBS4, BLK, BLTP3B, BLVRA, BMP7, BNIP1, BOC, BTNL2, C12orf75, C14orf39, C1orf105, C9orf43, CACFD1, CALM1, CASQ2, CCNT2, CD164, CDHR4, CDKAL1, CDKN2C, CECR2, CENPQ, CEP295NL, CEP68, CHKB, CHL1, CHST1, CIMAP1B, CISD1, CLCNKA, CLEC16A, CLEC18A, CLEC18C, CLIC1, CLTB, CNN2, CNTNAP3B, COA1, COL22A1, COL23A1, COLGALT1, CORO1C, COTL1, COX11, COX7A2L, CTNNAL1, CTSB, CYP21A2, DARS1, DBF4B, DBNL, DCAKD, DCUN1D4, DDX20, DENND2B, DHODH, DLGAP4, DMRTB1, DNAJB12, DNMT3B, DOCK3, DPF2, DUSP14, DYRK4, EDN3, EFR3B, EHMT2, EID3, EIF2AK4, EIF3L, EIF6, ELP1, ELP4, EPS15, EXOSC6, FAM167A, FAM174B, FAM177A1, FARP1, FBLIM1, FBN2, FBXL3, FBXO10, FCRL1, FCRL3, FDFT1, FITM2, FLNB, FNDC3B, FNDC4, FOXN2, FRRS1L, FSHR, FUT2, GABBR1, GALNT8, GATB, GCAT, GCKR, GCNT1, GDE1, GDF5, GFM2, GFPT2, GFRA2, GIGYF1, GMPPB, GP5, GPANK1, GPN1, GPR17, GPX1, GRIN3B, GRM3, GRPEL1, GTF2A1L, GUF1, H1-0, HAAO, HDDC2, HDHD2, HDHD5, HEATR3, HEG1, HES6, HFE, HIGD2A, HLA-A, HLA-DOB, HLA-DQA1, HLA-DQA2, HLA-DQB1, HLA-DQB2, HLA-DRA, HLA-DRB1, HLA-DRB5, HLA-F, HLA-G, HMGCR, HYAL2, HYAL3, IFNGR2, IFRD1, IFT172, IGLON5, IL12RB1, IL17RA, IL18R1, IL1R2, IL33R, IL7, INKA1, IPMK, IQSEC1, ITSN1, IZUMO1, KATNAL2, KDM8, KLHDC8B, KPNA5, KRTAP8-1, LEMD3, LHCGR, LINGO2, LIPC, LMF2, LMTK1, LRRC32, LRRC55, LSM8, LSMEM1, LY6G5B, LY6G5C, LY6G6F, LZTR1, MAB21L2, MAMSTR, MAP3K19, MAPK9, MARVELD3, MAST3, MAST4, MAT1A, MBNL1, MCM6, MCU, MEAF6, MED22, MESD, MICB, MIPOL1, MITF, MLPH, MMRN1, MMUT, MPV17L2, MSH2, MSH4, MSH6, MSRA, MST1, MST1R, MTMR9, MYL9, NAGK, NCAPH2, NDUFA9, NDUFB1, NEIL2, NEK7, NFAT5, NFYB, NICN1, NMNAT3, NOB1, NOP16, NQO1, NRBP1, NRIP3, NTN5, NXN, OBP2B, OR2H2, OSER1, OXER1, OXR1, PAG1, PARK7, PARVB, PCNX4, PCP2, PDE4C, PER2, PHF21B, PHLPP2, PIGC, PIGP, PIK3IP1, PKD1L3, PLCD3, PLD3, PLEKHG3, PLEKHM2, PLSCR1, PMFBP1, POLE3, POLR1H, POLR2D, PPM1A, PPM1H, PPP1R11, PPP1R21, PPP1R36, PPP2R3C, PRORP, PRRT1, PRSS48, PSMA6, PTPRD, PXK, QRICH1, QRSL1, RAB38, RAB3C, RABL2A, RAPGEF5, RASIP1, RBM20, RBM38, RBM6, RBP1, RBP7, RFK, RGS3, RIMS1, RMI2, RNF114, RNF123, RNF39, RP1L1, RPP14, RPP21, RPS15A, RPS28, RXYLT1, SAC3D1, SACK1E, SCCPDH, SCEL, SCUBE2, SDC3, SDHAF2, SFI1, SFMBT2, SH3BGRL2, SH3BP1, SH3D19, SIGLECL1, SIX6, SKIC2, SLC24A4, SLC25A21, SLC25A29, SLC25A34, SLC25A46, SLC27A6, SLC2A9, SLC35A3, SLC38A3, SLC44A5, SLC4A1AP, SLC5A11, SLC9A2, SLC9A8, SLIT1, SMARCA2, SMG1, SNX15, SNX17, SNX20, SOCS1, SOX7, SPATA2, SPATA31H1, SRRT, SSRP1, ST3GAL1, STK17A, STK24, STK3, STK33, STON1, STON1-GTF2A1L, STX8, STXBP2, STXBP4, SUCO, SURF1, SURF6, SYCE3, SYNRG, TADA2A, TAP2, TAT, TBC1D14, TBC1D3L, TCTA, THOC3, THSD7A, TIMP2, TLL2, TLNRD1, TMEM106B, TMEM121B, TMEM163, TMEM232, TMEM245, TMEM259, TMEM263, TMEM50B, TMEM9B, TNFRSF10B, TNFRSF10C, TNXB, TPD52L1, TPK1, TPSAB1, TPSB2, TPSD1, TRERF1, TRIM26, TRIM31, TRIM40, TRIM66, TRMT5, TSPAN9, TTC12, TTC3, TTC39A, TTC6, TXNRD1, TYMP, UBA7, UBE2D4, UBXN4, UQCC1, UQCC6, URGCP, USP47, VARS2, VPS26C, VSIG10L, WARS1, WARS2, WASHC4, WHR1, WIF1, XPC, YTHDC2, ZBTB1, ZBTB12, ZFP57, ZNF23, ZNF626, ZNF737, ZNF83, ZRANB3

Column: pnas.2200551119.sd03.xlsx-3_eQTL-ensgid
Genes (448): ABCA7, ABCC4, ABHD2, ABITRAM, ABO, ACBD4, ACHE, ADA2, ADCY3, AEBP2, AGER, AGL, AKAP13, AKAP5, AKIP1, ALDH1L2, AMPH, AMT, AMZ2, ANKK1, ANKRD10, ANKRD46, ANKRD7, AP1G1, APEH, APLNR, ARHGAP17, ARHGAP45, ARL2, ARL6IP1, ARL6IP6, ARMH4, ATF6B, ATG2A, ATP5PO, ATRAID, ATXN3, B4GALNT3, BABAM2, BAG6, BAIAP2, BBS4, BLK, BLTP3B, BLVRA, BMP7, BNIP1, BOC, BTNL2, C12orf75, C14orf39, C1orf105, C9orf43, CACFD1, CALM1, CASQ2, CCNT2, CD164, CDHR4, CDKAL1, CDKN2C, CECR2, CENPQ, CEP295NL, CEP68, CHKB, CHL1, CHST1, CIMAP1B, CISD1, CLCNKA, CLEC16A, CLEC18A, CLEC18C, CLIC1, CLTB, CNN2, CNTNAP3B, COA1, COL22A1, COL23A1, COLGALT1, CORO1C, COTL1, COX11, COX7A2L, CTNNAL1, CTSB, CYP21A2, DARS1, DBF4B, DBNL, DCAKD, DCUN1D4, DDX20, DENND2B, DHODH, DLGAP4, DMRTB1, DNAJB12, DNMT3B, DOCK3, DPF2, DUSP14, DYRK4, EDN3, EFR3B, EHMT2, EID3, EIF2AK4, EIF3L, EIF6, ELP1, ELP4, EPS15, EXOSC6, FAM167A, FAM174B, FAM177A1, FARP1, FBLIM1, FBN2, FBXL3, FBXO10, FCRL1, FCRL3, FDFT1, FITM2, FLNB, FNDC3B, FNDC4, FOXN2, FRRS1L, FSHR, FUT2, GABBR1, GALNT8, GATB, GCAT, GCKR, GCNT1, GDE1, GDF5, GFM2, GFPT2, GFRA2, GIGYF1, GMPPB, GP5, GPANK1, GPN1, GPR17, GPX1, GRIN3B, GRM3, GRPEL1, GTF2A1L, GUF1, GVQW3, H1-0, HAAO, HDDC2, HDHD2, HDHD5, HEATR3, HEG1, HES6, HIGD2A, HLA-A, HLA-DOB, HLA-DQA1, HLA-DQA2, HLA-DQB1, HLA-DQB2, HLA-DRA, HLA-DRB1, HLA-DRB5, HLA-F, HLA-G, HMGCR, HYAL2, HYAL3, IFNGR2, IFRD1, IFT172, IGLON5, IL12RB1, IL17RA, IL18R1, IL1R2, IL33R, IL7, INKA1, IPMK, IQSEC1, ITSN1, IZUMO1, KATNAL2, KDM8, KLHDC8B, KPNA5, KRTAP8-1, LEMD3, LHCGR, LINGO2, LIPC, LMF2, LMTK1, LRRC32, LRRC55, LSM8, LSMEM1, LY6G5B, LY6G5C, LY6G6F, LZTR1, MAB21L2, MAMSTR, MAP3K19, MAPK9, MARVELD3, MAST3, MAST4, MAT1A, MBNL1, MCM6, MCU, MEAF6, MED22, MESD, MICB, MIPOL1, MITF, MLPH, MMRN1, MMUT, MPV17L2, MSH2, MSH4, MSH6, MSRA, MST1, MST1R, MTMR9, MYL9, NAA80, NAGK, NDUFA9, NDUFB1, NEIL2, NEK7, NFAT5, NFYB, NICN1, NMNAT3, NOB1, NOP16, NQO1, NRBP1, NRIP3, NTN5, NXN, OBP2B, OR2H2, OSER1, OXER1, OXR1, PAG1, PARK7, PARVB, PCNX4, PDE4C, PER2, PHF21B, PHLPP2, PIGC, PIGP, PIK3IP1, PKD1L3, PLCD3, PLD3, PLEKHG3, PLEKHM2, PLSCR1, PMFBP1, POLE3, POLR1H, POLR2D, PPM1A, PPM1H, PPP1R11, PPP1R21, PPP1R36, PPP2R3C, PRORP, PRRT1, PRSS48, PSMA6, PTPRD, PXK, QRICH1, QRSL1, RAB38, RAB3C, RABL2A, RAPGEF5, RASIP1, RBM20, RBM38, RBM6, RBP1, RBP7, RFK, RGS3, RIMS1, RMI2, RNF114, RNF123, RNF39, RP1L1, RPP14, RPP21, RPS15A, RPS28, RXYLT1, SAC3D1, SACK1E, SCCPDH, SCEL, SCUBE2, SDC3, SDHAF2, SEPTIN10, SFI1, SFMBT2, SH3BGRL2, SH3BP1, SH3D19, SIGLECL1, SIX6, SKIC2, SLC24A4, SLC25A21, SLC25A29, SLC25A34, SLC25A46, SLC27A6, SLC2A9, SLC35A3, SLC38A3, SLC44A5, SLC4A1AP, SLC5A11, SLC9A2, SLC9A8, SLIT1, SMARCA2, SMG1, SNX15, SNX17, SNX20, SOCS1, SOX7, SPATA2, SPATA31H1, SRRT, SSRP1, ST3GAL1, STK17A, STK24, STK3, STK33, STON1, STON1-GTF2A1L, STX8, STXBP2, STXBP4, SUCO, SURF1, SURF6, SYCE3, SYNRG, TADA2A, TAP2, TAT, TBC1D14, TBC1D3L, TCTA, THOC3, THSD7A, TIMP2, TLL2, TLNRD1, TMEM106B, TMEM121B, TMEM163, TMEM232, TMEM245, TMEM259, TMEM263, TMEM50B, TMEM9B, TNFRSF10B, TNFRSF10C, TNXB, TPD52L1, TPK1, TPSAB1, TPSB2, TPSD1, TRERF1, TRIM26, TRIM31, TRIM40, TRIM66, TRMT5, TSPAN9, TTC12, TTC3, TTC39A, TTC6, TXNRD1, TYMP, UBA7, UBE2D4, UBXN4, UQCC1, UQCC6, URGCP, USP47, VARS2, VPS26C, VSIG10L, WARS1, WARS2, WASHC4, WHR1, WIF1, XPC, YTHDC2, ZBTB1, ZBTB12, ZFP57, ZNF23, ZNF626, ZNF737, ZNF83, ZRANB3
